Paper: PMC7378660
Source: Rummagene, which extracts columns of genes from supplementary tables. Genes are given as human symbols even where the study used another organism, and not in the table's order.

Column: ijmsv17p1733.nxml--Genes
Caption: RNA kit (Macherey-Nagel, Dueren, Germany), following the manufacturer's instructions. Complementary DNA was synthesized from **1**  PCR conditions and primers used in RT-PCR analysisAMY1AReverseAQP5CATSOD1GPX1Caspase-3BCL-2GAPDH
Genes (6): GAPDH, AMY1A, SOD1, AQP5, CAT, GPX1
